Paper: PMC10731387
Source: Rummagene, which extracts columns of genes from supplementary tables. Genes are given as human symbols even where the study used another organism, and not in the table's order.

Column: main.nxml--Groups
Caption: chickens (1-day-old) were obtained from a SPF production farm, Kom Aushim, Faiyum governorate, Egypt (**Table 1**)  Experimental design and layoutG1G2G3G4G5G6
Genes (5): BAG6, C6orf47, CLIC1, GPANK1, PRB3
